Paper: PMC10955157
Source: Rummagene, which extracts columns of genes from supplementary tables. Genes are given as human symbols even where the study used another organism, and not in the table's order.

Column: JCMM-28-e18236.nxml-TABLE_1-Genes
Genes (5): ACAN, COL2A1, GAPDH, MMP13, SOX9
